Gene lists read by software from the paper's tables and supplementary files (Rummagene). Names were converted to human gene symbols, whatever the organism studied; row order is not kept.

Genes (6): IL13 IL1B IL4 IL6 IL9 MIF
Column: JSO-130-1213-s001.pdf-1-Factor

Paper: PMC11826015
